Paper: PMC13781663
Source: Rummagene, which extracts columns of genes from supplementary tables. Genes are given as human symbols even where the study used another organism, and not in the table's order.

Column: v1.xml-Table_2-Gene
Genes (14): NOS3 XDH CYBB SOD1 NOX4 IL6 GPX4 NOX1 NOS1 SOD2 SOD3 CAT GPX1 TBP
